Source: Rummagene, which extracts columns of genes from supplementary tables. Genes are given as human symbols even where the study used another organism, and not in the table's order.

Genes (6): KRT18 GSC GATA2 CDX2 ISL1 NKX2-5
Column: emss-73931.pdf-4-qRT-PCR

Paper: PMC5815497
